Paper: PMC4008641
Gene lists read by software from the paper's tables and supplementary files (Rummagene). Names were converted to human gene symbols, whatever the organism studied; row order is not kept.

Column: v1.xml-Table_1-Gene
Genes (5): PKHD1, SEC63, PKD2, PRKCSH, PKD1
